Paper: PMC10509168
Source: Rummagene, which extracts columns of genes from supplementary tables. Genes are given as human symbols even where the study used another organism, and not in the table's order.

Column: 41598_2023_Article_42844.nxml--Gene
Caption: of inflammatory and cartilage-related genes was measured to survey the effect of FNPs on IL-**1**  Specific primers used in qRT-PCR reactionSIRT1SOX-9COL2A1TNF-αIL-10IL-6GAPDH
Genes (5): SIRT1, GAPDH, COL2A1, IL6, IL10
